Paper: PMC9881226
Gene lists read by software from the paper's tables and supplementary files (Rummagene). Names were converted to human gene symbols, whatever the organism studied; row order is not kept.

Column: ERJ-00120-2022.Tables.xlsx-Supp_3_Diff_Exp_Genes-Unnamed_1
Genes (487): HSPA8, SPAG1, KGD4, LKAAEAR1, GSTT2, ARL10, DEUP1, AP3B2, SERHL2, PCDHGB6, APOO, EPHB6, BOC, BNIPL, FGFR2, AGR3, MRPS31, ARHGEF10, DSTN, CFAP298, MRPL13, FZD7, USP18, ZNF135, ARHGEF4, CACNA1A, MAIP1, COCH, CCT2, DNAJA1, CPNE8, TLE2, GREB1, TTC28, IFT57, ARHGAP28, WSCD1, ROPN1L, DNAL1, CFAP300, LRP4, ZNF257, LACC1, NLGN4Y, PCDHGC5, MCC, AOC2, ZNF90, KIF7, FOLH1, SLC16A2, KSR2, DHX40, MRLN, FAT4, BEND5, ZNF862, RAB9A, SPATA4, FSTL3, C10orf143, SMS, PRDX4, STK32A, CIMIP1, LYSMD2, FBN1, LONRF2, UCHL3, PLAAT4, CCDC160, CFAP36, IQCK, SMOC2, KANK1, RTRAF, NUDT7, LRP1B, PSMB8, KCTD14, TGFB2, SEC61G, ZACN, ZNF66, SEMA5A, WNT2B, NTF3, MRPL47, OSCP1, PLCB1, PDIA4, SHH, DEPTOR, KRT5, B4GALNT4, PSMD10, PSMB5, CALM2, NRIP1, DPY30, DPCD, TG, DLL1, F5, GPR160, CD81, ZBTB12, SNX31, SLC2A9, ACACB, LURAP1, MORN2, RNF212, DAD1, FAT2, PCDHGA11, ABCC2, IDH2, PLA2G4F, TMEM176B, CLIC5, OTX1, SOD1, PPM1L, LTB4R, SSR4, PSENEN, NDUFB4, NDUFV2, ZFP2, C16orf54, LRP1, ERICH2, CCT6B, PCDHGA4, HIGD1A, RUVBL1, FOXN1, CSRNP3, LTB4R2, NEB, FBXO16, SPRY2, STRC, UFM1, GNB1L, GOLGA8A, HYKK, SULT1A3, PARK7, TP63, UGT1A7, SEC61B, RERG, KBTBD4, PDE11A, SLC51B, PLAAT2, EPAS1, CIB2, AKAP14, LACTB2, BSN, FLYWCH1, UBAP1L, NMI, DNAAF4, MRTFB, RAMP1, MTFP1, NDRG1, DIPK1A, CXorf58, CASP7, ARK2C, STS, NPTX1, FBXL16, DNAJC22, AHSA1, NDUFAB1, GTF2B, BFSP1, FRS3, SLC41A2, SALL2, ZNF514, PAPLN, ZNF577, TUBA1A, FBLN5, INAFM1, ABCC5, CNTN5, EVPLL, PCDHGA12, DLK2, CCDC167, COX6A1, COL7A1, DYNLT2B, SEC23B, NCAM1, PCDHGB4, L3MBTL1, FAR2, SLIRP, CYP2C19, CDHR1, SLITRK6, DACT2, FOXO3B, ISOC2, DRC2, SGK2, CES4A, PPIL6, MATCAP2, XNDC1N, USP44, RGS17, KRT15, LXN, BBOF1, SERF1A, TIMM17A, ADAMTS10, CFAP126, KIF18A, TSSK1B, GRK5, MPC2, CC2D2A, AMT, TIPE3, UBB, ERLN, ELK3, LMO3, LAMP3, SIPA1L2, SLC16A10, IGFBP6, FREM2, KRT23, PRXL2C, KAT2A, GSTM1, SCUBE2, MYDGF, NEURL1, MORF4L2, MAN1C1, KANSL1, RGMA, SAP30, MARVELD1, PSMB10, TRO, KLB, REXO5, MRPL39, CDK7, PAPPA, SCRN1, CDH11, CFAP206, SLC25A4, NT5C3A, LRRC2, PCED1B, BOLA3, LTBP4, HSP90B1, SMIM22, SLC26A5, CNTF, C8orf76, KCTD15, NIP7, CXCL17, PHTF1, PTPRS, PDE3A, MIF, TMEM125, XK, DAPP1, ZNF208, CFAP95, MICU3, DNAL4, PTPRG, TMEM17, KLF8, POMGNT1, NFATC4, BCCIP, PSMA6, ACKR3, TLE3, CABCOCO1, PIERCE1, PGCKA1, SMAD6, NR5A2, FBLN1, ZNF311, VANGL2, PCDHGA7, EPHA4, DNAJC12, SLCO4C1, WNT5A, CHCHD2, KIF1A, SGO2, ITPRIPL1, PIERCE2, S1PR5, B9D2, KCNMA1, ANG, FAM117B, SNAI2, TMEM200C, TCP1, CD38, KIRREL1, FATE1, PSMB9, SPRY1, ZBTB47, CFAP161, MYO15A, GLIPR2, ACTR6, PSMA3, GPRASP1, CYSTM1, ENOSF1, SRRM3, ZFP28, DYNLT1, RTP4, FRAS1, GJB7, LGR6, SYDE1, SULF2, C20orf204, C1QTNF6, MOCOS, LAMTOR5, CRYGS, PPP1R2, TOMM34, TNC, UGCG, GTF3C6, NCKAP5, DYNC2LI1, SMIM26, C5orf15, RAPGEFL1, PIK3R1, LCA5L, POMP, VWA5A, IGSF3, COX17, MRPL54, TSPAN2, SUSD4, ZNF165, IGFBP4, TRPV6, DYRK3, ATP5MK, MYCBP, ZNF578, HSBP1, FN3K, CLUL1, TDRD6, GFM2, IFT22, PCDHGB7, TMEM59L, IGFBP7, ANTXR2, BCL11A, LGR5, MAP9, KCNB2, MEGF6, EGFR, ZNF519, UGT1A1, NOVA1, CAPSL, PKP1, PCDHGA9, KIF3C, CALML4, PLEKHH1, BIK, AVIL, WNT3A, SYNGR1, PSMA5, DNPH1, ZNF493, IL7, NDUFB3, ZNF471, GRAMD1A, KLF11, CDKN2D, PRKG1, SPA17, EFS, ARL3, COX7A2, PHLDB1, ESYT3, CTSF, PLPP3, CYP2E1, PKIB, FGFR3, ZNF667, TSHZ2, ZNF285, JAG2, IL11RA, RPN1, TMEM63C, MYH7B, ZNF814, SDF2L1, COL4A6, FGF9, RGL3, ZNF718, IFT43, ABCC9, RAB40A, OGDHL, SV2A, APOL4, PKIG, C1orf122, COL4A5, MT1X, ADCY2, DPF1, SLC35B1, NXT2, MOSPD1, TCEAL9, ZNF665, LSAMP, ARSG, ABRACL, ACADL, MMADHC, IL23A, CFAP141, PNLDC1, CEP97, JMJD7-PLA2G4B, SLC26A9, FHL1, ASL, MUC12, UFC1, ARHGEF25, TCEAL3, RFK, SELENOK, TET1, C19orf38, LRRC34, SPTB, GSTP1, SELENOW

Column: ERJ-00120-2022.Tables.xlsx-Supp_3_Diff_Exp_Genes-Unnamed_2
Genes (487): SLC26A5, LRP1, ANG, ZNF66, RGS17, FBXO16, IL7, ATP5MK, PLA2G4F, MYO15A, STK32A, DNAAF4, AOC2, PLAAT2, NT5C3A, LRRC34, FOXN1, PLPP3, KCNB2, C8orf76, CCDC160, DUSP14, SMAD6, PPP1R2, ZNF718, DNAJC12, ACKR3, PKIG, CALM2, ITPRIPL1, KAT2A, PSMB8, PPIL6, IFT43, FBN1, TCP1, SPRY1, FGFR3, ZNF493, CHCHD2, HSPA8, AVIL, PSMA6, ARL10, ENOSF1, PCDHGA9, HSBP1, NDUFB3, KLB, PCDHGC5, FBLN5, PDIA4, CFAP126, SPAG1, SGK2, RFK, NXT2, PTPRG, MAP9, GSTP1, LSAMP, UFC1, WNT2B, AP3B2, NDRG1, L3MBTL1, KRT15, ZNF208, GPRASP1, MEGF6, WNT3A, SPTB, COX7A2, LRP4, POMGNT1, TMEM63C, PSMB9, ZNF165, WNT5A, TIMM17A, PGCKA1, SDF2L1, GNB1L, FAM117B, FATE1, TSSK1B, BBOF1, LTB4R2, MTFP1, NRIP1, PHTF1, CPNE8, OGDHL, LGR6, ROPN1L, C16orf54, CLUL1, NCKAP5, GTF3C6, BOC, FOLH1, RPN1, DRC2, PSMB5, PSMB10, RGMA, TNC, ISOC2, ARSG, DLL1, SELENOW, CCT2, SMOC2, STRC, C19orf38, SPATA4, BSN, SNX31, KCTD15, SOD1, KIF1A, BIK, TRO, KBTBD4, GRK5, TG, CNTF, ZNF471, NMI, PDE3A, B4GALNT4, TMEM176B, ZNF814, FAT2, PNLDC1, C5orf15, MIF, PSMA3, TMEM59L, LGR5, DAPP1, ZFP28, IGFBP6, PRXL2C, NDUFB4, PIERCE1, PIERCE2, LAMTOR5, DSTN, LTB4R, LONRF2, ZFP2, DACT2, ZNF578, DLK2, NR5A2, IL11RA, C20orf204, ARHGEF10, LRRC2, TDRD6, SULF2, CAPSL, FGF9, F5, NCAM1, SYNGR1, CYSTM1, SALL2, HSP90B1, SEC23B, HYKK, GREB1, CABCOCO1, CXorf58, SCRN1, COL7A1, AHSA1, SLC16A10, PLEKHH1, ACTR6, ZNF577, NTF3, MRPL47, PCDHGB7, DIPK1A, UBB, SMS, SNAI2, DPY30, FOXO3B, SCUBE2, SLC16A2, NLGN4Y, ZBTB47, DNAL4, CCDC167, ARK2C, CSRNP3, TLE3, PKP1, BCCIP, LCA5L, RAB9A, PSMA5, MRLN, GFM2, KRT23, MRPL39, SSR4, FRS3, JMJD7-PLA2G4B, MUC12, UBAP1L, MMADHC, GTF2B, RTRAF, EPHA4, MRTFB, CASP7, TCEAL9, ANTXR2, KIF7, DNAJC22, SEMA5A, EPAS1, EVPLL, DEUP1, ZNF519, FHL1, ADAMTS10, ZNF514, DEPTOR, MICU3, ZNF90, NOVA1, MRPL54, MORN2, ZBTB12, ARHGEF25, SAP30, IDH2, ZNF285, PAPPA, DNAJA1, SPRY2, FBXL16, POMP, ACADL, DPCD, TIPE3, TUBA1A, CFAP300, GOLGA8A, B9D2, BNIPL, PCDHGA12, S1PR5, DNAL1, CTSF, SLC26A9, CLIC5, TRPV6, MOCOS, XK, MYDGF, NFATC4, ZNF667, MATCAP2, FREM2, DYNLT2B, EFS, SUSD4, PSMD10, PARK7, KLF11, DPF1, KIF3C, KGD4, LTBP4, C1QTNF6, ARHGEF4, KCTD14, MRPL13, ABRACL, CACNA1A, MARVELD1, FZD7, AKAP14, MAN1C1, CFAP298, ABCC9, PLCB1, MYH7B, CD38, ZNF665, PCDHGA4, SLIRP, BEND5, KSR2, DAD1, NEURL1, PCED1B, SEC61G, SERF1A, GLIPR2, FN3K, DYNLT1, ABCC5, SV2A, LKAAEAR1, LAMP3, COL4A5, VANGL2, DYRK3, KANK1, ABCC2, LACC1, COL4A6, ASL, SLC35B1, SULT1A3, VWA5A, RAPGEFL1, PKIB, PPM1L, PCDHGB6, PCDHGA11, MOSPD1, ZACN, IGSF3, IL23A, JAG2, UGT1A5, CRYGS, IQCK, KCNMA1, CCT6B, SIPA1L2, CD81, PRDX4, UCHL3, ZNF257, CDHR1, PDE11A, TET1, MCC, OTX1, RTP4, IGFBP4, GSTT2, LACTB2, HIGD1A, STS, FAT4, PLAAT4, MT1X, ESYT3, SHH, SERHL2, COX6A1, APOL4, LXN, ZNF135, NBPF11, CDKN2D, KANSL1, UGCG, COCH, BOLA3, SGO2, DNPH1, PHLDB1, GRAMD1A, C1orf122, NDUFV2, AMT, CDK7, OSCP1, TMEM17, SLCO4C1, PRKG1, MYCBP, NDUFAB1, RAB40A, TSPAN2, CNTN5, TCEAL3, CYP2C19, CFAP36, SEC61B, DHX40, USP44, TSHZ2, SLC41A2, GPR160, FAR2, LRP1B, NUDT7, ACACB, CFAP161, KRT5, BFSP1, CIMIP1, SPA17, TTC28, TMEM125, FSTL3, AGR3, MPC2, MRPS31, SLITRK6, SYDE1, PSENEN, KIF18A, NIP7, RAMP1, NSUN6, USP18, UGT1A7, NEB, PIK3R1, FRAS1, CC2D2A, PAPLN, ADCY2, NBPF20, INAFM1, CEP97, SMIM26, PCDHGA7, SRRM3, PCDHGB4, ZNF862, CALML4, EPHB6, CFAP95, CXCL17, APOO, RUVBL1, ARL3, UFM1, PTPRS, ELK3, SLC2A9, CIB2, ERLN, GJB7, LYSMD2, CYP2E1, ARHGAP28, TOMM34, BCL11A, WSCD1, TP63, IGFBP7, TGFB2, GSTM1, IFT57, SMIM22, LMO3, UGT1A8, RERG, RGL3, DYNC2LI1, CES4A, TLE2, FBLN1, ERICH2, FLYWCH1, IFT22, COX17, RNF212, KIRREL1, EGFR, SLC25A4, FGFR2, ZNF311, SLC51B, LURAP1, CDH11, CFAP141, TMEM200C, C10orf143, NPTX1, KLF8, MORF4L2

Column: ERJ-00120-2022.Tables.xlsx-Supp_8_Ciliogenesis_Genes-Unnamed_3
Genes (16): DNAH5, DNAH11, DNAI2, DNAL1, DNAAF2, DYNC2H1, DNAAF1, DNAJB13, DNAH6, DNAJA1, DNAH7, DNAH9, DNAI1, DYNC2LI1, DYNLRB1, DNAH12

Column: ERJ-00120-2022.Tables.xlsx-Supp_8_Ciliogenesis_Genes-Unnamed_9
Genes (14): RSPH4A, RPGRIP1L, RSPH9, SOD1, SPATS1, RUVBL1, SPATA6, SPAG6, SLC22A16, SPA17, SPATA18, SPAG16, STRBP, SPATA4
